Paper: PMC2933619
Source: Rummagene, which extracts columns of genes from supplementary tables. Genes are given as human symbols even where the study used another organism, and not in the table's order.

Column: 1476-4598-9-213-S1.XLS-Table_S6-Table_S6_-_Other_potential_18p_TSG_candidates
Caption: with primary adenocarcinoma who underwent initial surgery at the Institut Paoli-Calmettes (Marseille, France) between **1**  Additional file 1Supplementary Tables S1-S8. Table S1. Clinical and histological features of 307 breast tumor cases. Table S2. Primers used for L3MBTL4 sequence determination. Table S3. Association of genes with copy number alterations and L3MBTL4 genomic loss. Table S4A. The 77 tumors with L3MBTL4 loss and mutation. Table S4B. Correlations between clinical features of 305 BC and the loss of whole chromosome 18p. Table S5. Correlations between clinical features of 229 BC and L3MBTL4 gene expression. Table S6 - Other potential 18p TSG candidates. Table S7. Correlations between clinical features of 260 BC and EPB41L3 gene expression. Table S8. Correlations between clinical features of 260 BC and down regulated ZFP161 gene expression  Click here for file
Genes (12): AFG3L2, CEP76, LPIN2, NAPG, PPP4R1, PTPN2, RALBP1, SEH1L, SMCHD1, SPIRE1, YES1, ZBTB14
